Paper: PMC11162472
Gene lists read by software from the paper's tables and supplementary files (Rummagene). Names were converted to human gene symbols, whatever the organism studied; row order is not kept.

Column: 42003_2024_6395_MOESM2_ESM.pdf-3-ID
Genes (8): ATRX, ELK3, ELK4, ELL2, DSCC1, ASPM, FANCM, BAZ2B

Column: 42003_2024_6395_MOESM2_ESM.pdf-4-Unnamed_3
Genes (9): MEX3C, KMT5A, MEX3A, PHTF2, RFX4, SOX17, MYNN, PMS2, MEX3B

Column: 42003_2024_6395_MOESM2_ESM.pdf-6-Abbre-
Genes (12): MEX3B, ELL2, DSCC1, MEX3C, ATRX, ELK3, MEX3A, MYNN, RFX4, PMS2, FANCM, STK39

Column: 42003_2024_6395_MOESM4_ESM.xlsx-Tabelle1-ID
Genes (137): EDRF1, NR3C1, RGPD8, BAZ2B, DYRK2, TAF1A, NOC3L, ZFAT, RRP1, MEX3B, ARNT2, DIMT1, TAF4B, MYC, TLE2, ESPL1, NPLOC4, PSME3, DPH1, PMS2, DKC1, LUZP1, NOP14, ZFHX4, MEX3C, HMX3, MYNN, KDM4A, SUPT5H, KIF4B, TBPL2, BOP1, NLRP1, NOB1, HDAC6, SGK1, ASPM, SYNE2, NR1I2, UTP20, DMP1, SRPK1, ELK4, UNG, SCML1, ELK3, INTS7, UBE2I, TTF2, BRD8, ORC2, DACH1, NAB2, RNPC3, KNTC1, BUB1, VDR, SSX2IP, SOX17, FKBP5, PER3, PHTF2, CPSF2, H2BW2, MYT1, STK3, PHTF1, KMT5A, RBP2, NIPBL, CDK9, MNDA, TET1, DCK, CDK7, GTF2I, MGMT, SIN3A, SYCP1, RNF20, MACC1, RFX4, MECOM, IKZF3, STK39, ZMYM5, ZNF41, ATRX, ELL2, SUPV3L1, LIN54, ZNF8, UTP11, MDN1, MYB, RMI1, TLK2, BANP, KAT6A, TPX2, EXO1, TFAP4, TLK1, NR0B2, RORB, TLE5, TDG, MIS18BP1, IRX2, MEX3A, TOP2B, LEUTX, RIF1, AEBP1, FYB1, SYNE1, POLK, EIF3E, PCIF1, TAF2, CHFR, MAP3K20, PAK2, UCKL1, POLR2A, NCBP2, WBP4, ZBTB4, SPEN, KDM2B, CEP162, SUZ12, HIPK2, DSCC1, FANCM, BCCIP, RBM19
